Paper: PMC13173903 (part 1 of 2)
Source: Rummagene, which extracts columns of genes from supplementary tables. Genes are given as human symbols even where the study used another organism, and not in the table's order.

Column: 13073_2026_1643_MOESM1_ESM.xlsx-Table_S5-Table_S5_Significant_marker_genes_for_meta_clusters
Genes (1382): A2M, AARD, ABCA10, ABCA13, ABCA3, ABCA4, ABLIM2, ABTB2, ABTB3, ACACA, ACER3, ACSM3, ACSS3, ACTR3B, ACYP2, ADAM12, ADAM22, ADAM32, ADAMTS12, ADAMTS18, ADAMTS19, ADAMTS3, ADAMTS6, ADAMTS9, ADAMTSL1, ADAMTSL3, ADCY2, ADCY3, ADD2, ADGRG6, ADGRL2, ADGRL3, ADGRV1, ADK, ADORA1, AFAP1, AFF3, AFG1L, AFG2A, AGBL3, AGBL4, AGMO, AGPAT4, AHCYL2, AIG1, AK4, AK5, AK9, AKAP6, AKAP7, ALCAM, ALDH1A2, ALDH7A1, ALK, ALPK1, ANGPT1, ANGPT2, ANK3, ANKH, ANKMY1, ANKRD30BL, ANKRD36C, ANKRD6, ANKS1B, ANKUB1, ANO1, ANO2, ANO3, ANTXR1, AOPEP, APBA1, APBB1IP, APBB2, APCDD1, APCDD1L, APLF, APP, ARAP2, ARHGAP10, ARHGAP18, ARHGAP22, ARHGAP24, ARHGAP26, ARHGAP28, ARHGAP30, ARHGAP31, ARHGAP42, ARHGAP6, ARHGEF26, ARHGEF3, ARHGEF4, ARHGEF6, ARID5B, ARL15, ARL9, ARMC3, ARMCX4, ARNT2, ASAP1, ASIC2, ASPH, ASTN2, ATF7IP2, ATP10B, ATP11A, ATP11C, ATP13A4, ATP1B3, ATP2A3, ATP2B1, ATP2B2, ATP2B4, ATP6V1C2, ATP8A1, ATP8B1, ATRNL1, ATXN1, AUTS2, AVEN, AZGP1, B3GALT5, B4GALNT3, B4GALT5, B4GALT6, BABAM2, BAHCC1, BANK1, BARD1, BAZ2B, BBOX1, BBS9, BBX, BCAS3, BCAT1, BCKDHB, BCL11A, BCL11B, BCL2, BCL2L1, BEND7, BICC1, BICD1, BLNK, BMP5, BMPR1B, BMPR2, BNC2, BOC, BRINP1, BRINP3, BTBD9, C10orf90, C12orf42, C12orf60, C1GALT1, C1orf21, C3, C6orf141, C8orf34, CA1, CA2, CA3, CAB39L, CACHD1, CACNA1B, CACNA1C, CACNA1D, CACNA2D1, CACNA2D3, CACNB2, CADM1, CADM2, CADPS, CADPS2, CALD1, CAMKMT, CAPS2, CARMIL1, CASZ1, CATSPERB, CATSPERE, CAV3, CBR3, CBR4, CC2D2A, CCDC102B, CCDC138, CCDC146, CCDC171, CCDC18, CCDC3, CCDC30, CCDC7, CCND3, CCSER1, CD36, CD44, CD96, CDC14A, CDC42EP3, CDH11, CDH12, CDH13, CDH19, CDH2, CDH3, CDHR3, CDIN1, CDK14, CDK6, CDKAL1, CDKL5, CDON, CDRT4, CEACAM1, CELSR1, CENPP, CEP112, CEP126, CEP128, CERS4, CERS6, CFAP20DC, CFAP47, CFAP70, CGNL1, CHKA, CHN1, CHODL, CHPT1, CHRM2, CHRM3, CHST11, CHST3, CHST9, CHSY3, CLEC2D, CLMB, CLMP, CLPSL1, CLTCL1, CLYBL, CMIP, CMSS1, CMTM7, CMTM8, CNBD1, CNGA1, CNIH3, CNTLN, CNTN1, CNTN3, CNTN4, CNTN5, CNTNAP3, CNTNAP3B, CNTNAP5, COBL, COBLL1, COL12A1, COL13A1, COL14A1, COL18A1, COL22A1, COL24A1, COL25A1, COL26A1, COL27A1, COL28A1, COL4A2, COL4A5, COL5A1, COL8A1, COL9A2, COL9A3, COMMD10, CP, CPAMD8, CPNE4, CPQ, CRACD, CRACR2A, CRADD, CREB3L1, CREB3L2, CREB5, CRISPLD1, CRPPA, CRYBG1, CSGALNACT1, CSMD1, CSMD2, CSMD3, CSRNP3, CTDSPL, CTIF, CTNNA3, CTNNB1, CTNND2, CTTNBP2, CUBN, CUEDC1, CUX1, CYP19A1, CYP27A1, CYP39A1, CYP7B1, CYYR1, DAAM2, DAB1, DAB2IP, DACH1, DACH2, DAPK1, DCBLD2, DCDC1, DCLK1, DCLK2, DDAH1, DDX10, DDX5, DENND2A, DENND2B, DEPTOR, DEUP1, DGKH, DGKI, DGLUCY, DHRS7B, DIAPH2, DIPK2A, DISC1, DISP1, DLEU7, DLG2, DLGAP1, DMD, DMGDH, DNAH11, DNAH14, DNAH7, DNAI4, DNAJC1, DNHD1, DNM3, DOCK2, DOCK3, DOCK4, DOCK5, DOCK8, DOCK9, DOK5, DOK6, DPH6, DPP10, DPYD, DPYSL2, DRC11, DSC3, DSCAM, DSCAML1, DSE, DST, DTNA, DTNB, DUSP16, DYNC1I1, DYNC2H1, DYSF, DZIP1, ECE1, EDA, EEIG2, EFCAB11, EFHD1, EFNA5, EGF, EGLN3, EHBP1, EHF, EIF2AK2, EIF4G3, ELAPOR1, ELF5, ELMO1, ELN, ELOVL6, ELP4, EMP2, ENOX1, ENOX2, ENPP1, ENTREP1, EPB41L1, EPB41L2, EPB41L4A, EPHA7, EPHB1, EPM2A, ERBB4, ERC2, ERG, ESR2, ESRRG, ETV5, ETV6, EVA1A, EVA1C, EVL, EXOC4, EXOC6, EXOC6B, EXTL3, EYA1, EYA2, EYA4, EYS, FAAH2, FADS2, FAM107A, FAM107B, FAM114A1, FAM117B, FAM13A, FAM149A, FAM174B, FAM184A, FAM20A, FAM227B, FAM78B, FAM81A, FANK1, FAR2, FAT1, FAT3, FAXC, FAXDC2, FBN3, FBXL13, FBXL17, FBXL7, FBXO16, FBXO17, FBXO32, FBXW7, FCHSD2, FDFT1, FER, FGF12, FGF14, FGFR1, FGFR2, FGGY, FHIT, FHOD3, FILIP1, FILIP1L, FKBP5, FLNB, FLRT2, FMN1, FMO4, FMO5, FN1, FNBP1L, FNDC1, FNDC3B, FOLH1, FOXN3, FOXP1, FOXP2, FRAS1, FRK, FRMD3, FRMD4A, FRMD4B, FRMD6, FRY, FSIP2, FSTL4, FTCDNL1, FTO, FUT8, FUT9, FXYD6, GAB2, GABRB1, GABRB2, GABRB3, GABRG3, GABRP, GALNT10, GALNT13, GALNT17, GALNT18, GALNT7, GAPDH, GARNL3, GAS2, GASK1A, GATA3, GCNT2, GDAP1, GFOD1, GHR, GINS3, GLCCI1, GLCE, GLI3, GLIPR1L1, GLIPR2, GLRA2, GLS, GLYATL1, GLYATL2, GMDS, GNAI1, GNAQ, GNG7, GNGT1, GPC3, GPC5, GPC6, GPD2, GPHN, GPI, GPM6A, GPM6B, GPR137C, GPR156, GPR158, GPR173, GPR39, GRAMD1B, GRB14, GREB1, GREB1L, GREM2, GRHL2, GRIA4, GRIK1, GRIK2, GRIN2B, GRIP1, GSAP, GSDMC, GSE1, GSTCD, GTF2IRD1, GUCY1A1, GXYLT2, HAPLN3, HDAC8, HDGFL3, HDX, HECW1, HECW2, HEPH, HFM1, HHAT, HIBADH, HIF3A, HIP1, HIPK2, HIVEP3, HLCS, HMCN1, HMGA2, HNF4G, HNMT, HPCAL1, HPSE2, HRH1, HS3ST4, HS6ST2, HS6ST3, ICA1, IFI44, IFI44L, IFNAR2, IGF1R, IGF2BP2, IGFBP5, IKZF2, IL17RE, IL1R1, IL1RAPL1, IL1RAPL2, IL33, IL34, IL7, IMMP2L, INPP4B, INSR, INSYN2B, INVS, IQCH, IQCM, IQGAP2, IQSEC1, IRAK1BP1, ITGA2, ITGA6, ITGA9, ITGAM, ITGB4, ITGB6, ITGB8, ITGBL1, ITPKB, ITPR1, ITPR2, ITPRID1, JAK2, JARID2, JAZF1, JPH1, KALRN, KANK1, KANK4, KAT6B, KATNAL2, KAZN, KBTBD12, KCNB2, KCND2, KCNH5, KCNH8, KCNIP4, KCNK2, KCNK5, KCNMA1, KCNMB2, KCNQ5, KCNT2, KCTD1, KHDRBS2, KIAA0825, KIAA1217, KIAA1328, KIAA1549L, KIAA1755, KIF13B, KIF26B, KIF6, KIFC3, KIRREL1, KIRREL3, KIT, KLF12, KLHL13, KLHL5, KLRG2, KRT23, KSR2, KYNU, L3MBTL3, L3MBTL4, LAMA2, LAMA4, LAMB1, LAMC3, LARGE1, LCP1, LDB2, LDHA, LDLRAD3, LDLRAD4, LEKR1, LEMD1, LGR6, LHFPL2, LHFPL3, LHFPL6, LIMCH1, LIMD1, LINGO2, LIPH, LIPI, LMO3, LMO4, LMO7, LMX1B, LNX1, LPAR1, LPAR3, LPP, LRAT, LRGUK, LRIG3, LRMDA, LRP11, LRP1B, LRP2, LRP8, LRRC28, LRRC4C, LRRC63, LRRC69, LRRC8D, LRRIQ1, LRRK1, LRRN2, LRRN3, LRRTM4, LSAMP, LTBP1, LTBP2, LURAP1L, LYPD6, LYPD6B, LYRM4, MACC1, MACROD2, MAGED1, MAGI1, MAGI3, MAK, MAMDC2, MAML2, MAML3, MAMLD1, MAN1A1, MAP2K6, MAP3K5, MAP4, MAP4K4, MAPK10, MAPK4, MAPRE2, MAST4, MBNL1, MBNL3, MBOAT1, MCC, MCF2L, MCPH1, MDFIC, MDGA2, ME1, MECOM, MED12L, MEF2C, MEGF9, MEIS1, MEIS2, MERTK, MEST, METTL25, METTL8, MFAP3L, MFGE8, MGLL, MGMT, MGST1, MICAL2, MID1, MIPOL1, MLLT3, MMP16, MMS22L, MOCOS, MPDZ, MPPED2, MPZL1, MRC2, MROH9, MSI2, MSRA, MUC16, MX1, MXRA5, MYB, MYBL1, MYBPC1, MYEOV, MYLK, MYO16, MYO1B, MYO3A, MYO3B, MYRIP, NAALADL2, NALCN, NALF1, NAV1, NAV2, NAV3, NBEA, NCALD, NCAM1, NCKAP5, NCOR2, NDST3, NDUFAF2, NDUFAF6, NEGR1, NEK11, NETO2, NFASC, NFATC1, NFIA, NFIB, NFIX, NHS, NHSL1, NHSL2, NIPAL1, NIPAL2, NIPAL3, NKAIN2, NKAIN3, NLGN1, NLGN4X, NME7, NNT, NOL4L, NOS1AP, NOVA1, NPAS2, NPAS3, NPNT, NPY1R, NR3C2, NR6A1, NRCAM, NREP, NRG1, NRG2, NRG3, NRP1, NRXN1, NRXN3, NSMCE2, NSUN7, NT5DC1, NTN1, NTN4, NTRK2, NTRK3, NUBPL, NWD1, NXN, OGFRL1, OLFM2, OPHN1, OSBPL10, OSBPL1A, OSBPL6, OSMR, OXR1, P4HA1, PACS1, PADI2, PAK3, PALD1, PALLD, PALM2AKAP2, PAPPA, PAPSS1, PARD3, PARD3B, PARP14, PARP8, PATJ, PBX1, PBX3, PC, PCCA, PCDH11X, PCDH7, PCED1B, PCLO, PCNX2, PCOLCE2, PCSK6, PDCD4, PDE10A, PDE11A, PDE1C, PDE3A, PDE3B, PDE4B, PDE4D, PDE5A, PDE7A, PDE7B, PDE9A, PDGFC, PDGFRA, PDK3, PDZD2, PDZRN3, PELI2, PHACTR2, PHEX, PHF14, PHF21A, PID1, PIGC, PIK3C2G, PIK3R1, PIK3R3, PIP5K1B, PIR, PITPNC1, PKD2, PKIA, PKIB, PKNOX2, PKP4, PLA2G4A, PLA2R1, PLAGL1, PLCB1, PLCB4, PLCE1, PLCH1, PLCL1, PLD1, PLEKHA5, PLEKHA6, PLEKHA7, PLEKHG1, PLEKHG4B, PLEKHS1, PLPP1, PLPP3, PLPPR1, PLS1, PLSCR1, PLSCR2, PLSCR4, PLXDC2, PLXNA4, PMEPA1, PNPLA3, PNPLA7, PODXL, POF1B, POLR2F, POLR3G, POU6F2, PPARGC1A, PPCDC, PPFIBP2, PPL, PPM1H, PPM1K, PPM1L, PPP1R9A, PPP2R3A, PPP3CA, PRDM5, PREX1, PRH1, PRICKLE1, PRKACB, PRKAR1B, PRKCA, PRKCE, PRKCQ, PRKD1, PRKG1, PRKN, PRLR, PROM1, PRPSAP1, PRR16, PRRX1, PRSS51, PRTFDC1, PSD3, PSMA1, PTCH1, PTCH2, PTCHD1, PTGR1, PTH2R, PTN, PTPN12, PTPN13, PTPRD, PTPRG, PTPRK, PTPRM, PTPRT, PTPRZ1, PUDP, PUM3, PUS7, PXDNL, QTMAN, R3HDM1, RAB4B, RABGAP1L, RABGEF1, RAD51B, RAI14, RALGPS1, RALGPS2, RALYL, RANBP17, RAP1GAP2, RAPGEF4, RAPGEF5, RARB, RARRES1, RASAL2, RASGEF1B, RASGEF1C, RASGRP1, RASGRP3, RASSF5, RBBP8, RBKS, RBL1, RBM47, RBMS1, RBMS3, RBPMS, RCAN3, RCSD1, RECK, RERG, RERGL, RETREG1, RFC3, RFX3, RGL1, RGS6, RHBDL2, RHD, RHEX, RHOBTB1, RHOBTB3, RIGI, RIMS1, RIMS2, RIN2, RNF144A, RNF150, RNF152, RNF180, RNF217, ROBO1, ROBO2, ROR1, RORA, RSU1, RTKN2, RTN3, RTN4RL1, RUNX1, RYR3, SAA2, SACS, SAMD12, SATB2, SCARA3, SCARB1, SCART1, SCD5, SCFD2, SCGB2B2, SCLT1, SCMH1, SCN2A, SCN3A, SCUBE3, SDC2, SDCCAG8, SDK2, SELENBP1, SELENOP, SEMA3C, SEMA5A, SEMA6D, SEPTIN11, SEPTIN9, SERGEF, SERTAD4, SESN3, SETBP1, SFMBT2, SFRP1, SFXN5, SGCD, SGCZ, SH3D19, SH3PXD2A, SH3PXD2B, SH3RF1, SH3RF2, SH3RF3, SHANK2, SHC3, SHC4, SHISA9, SHLD1, SHOC1, SHROOM3, SIK2, SIMC1, SIPA1L1, SKAP1, SKIL, SLC10A7, SLC12A1, SLC12A2, SLC13A3, SLC16A1, SLC16A10, SLC1A2, SLC1A3, SLC24A3, SLC25A21, SLC25A37, SLC25A48, SLC26A2, SLC26A7, SLC26A8, SLC28A1, SLC2A14, SLC2A9, SLC35D4, SLC35F3, SLC39A11, SLC39A8, SLC43A2, SLC44A3, SLC44A5, SLC4A5, SLC4A7, SLC4A8, SLC52A1, SLC6A11, SLC6A16, SLC8A1, SLC9A9, SLC9C1, SLCO1A2, SLCO5A1, SLIT2, SLIT3, SMAD3, SMAD6, SMARCA1, SMARCA2, SMC1B, SMIM14, SMOC1, SMOC2, SMYD3, SNCAIP, SNED1, SNTB1, SNX29, SOBP, SORBS2, SORCS1, SORCS2, SOX13, SOX5, SOX6, SP100, SPAG16, SPATA6, SPATC1, SPEF2, SPHKAP, SPIDR, SPRED1, SPRED2, SPSB1, SPTBN1, SPTLC3, SQLE, SRGAP2, SRGAP3, SSBP2, SSBP3, SSH2, SSPN, ST3GAL1, ST3GAL3, ST3GAL4, ST3GAL6, ST6GAL1, ST6GAL2, ST6GALNAC3, ST6GALNAC5, ST8SIA1, ST8SIA6, STAC2, STARD13, STAT1, STAT3, STAU2, STIM1, STK33, STK38L, STK39, STON2, STOX1, STOX2, STPG2, STS, STX8, STXBP1, STXBP4, STXBP5, SUGCT, SULF2, SUMF1, SUPT3H, SUSD4, SYN2, SYNE1, SYNE2, SYNJ2, SYT1, SYT12, SYT17, SYT2, SYTL2, SYTL3, TACC2, TACR1, TAF3, TAF4B, TAFA2, TAFA5, TANC2, TANGO6, TANK, TASOR2, TBC1D1, TBC1D16, TBC1D4, TBC1D5, TBC1D8, TC2N, TCF4, TCF7L1, TCF7L2, TDRD5, TEAD1, TENM2, TENM3, TET1, TEX9, TFCP2L1, TFDP2, TFRC, TGFA, TGFB2, TGFBR3, THADA, THRB, THSD4, THSD7B, TIAM1, TIAM2, TIMP3, TLE1, TLE4, TLN2, TMC1, TMCC1, TMEM108, TMEM117, TMEM123, TMEM135, TMEM14B, TMEM150C, TMEM154, TMEM163, TMEM182, TMEM232, TMTC1, TMTC2, TNC, TNFAIP8, TNFRSF21, TNFSF10, TNIK, TNS3, TOX, TOX3, TPD52L1, TPK1, TPRG1, TRABD2B, TRAF3, TRAPPC9, TRDN, TRERF1, TRMT11, TRMT9B, TRPS1, TSC22D1, TSHR, TSHZ2, TTC28, TTC39C, TTC6, TTC9, TTLL7, TXNIP, UACA, UBASH3B, UBE3D, UCK2, UGT8, ULK4, UNC5C, UPP2, USP25, UST, UTRN, UXS1, VASH2, VAV2, VAV3, VCAN, VEGFA, VEPH1, VIT, VKORC1L1, VOPP1, VSNL1, VSTM5, VTCN1, WBP2NL, WDPCP, WDR93, WNK2, WNT2B, WNT5A, WNT5B, WWC1, WWOX, WWTR1, XAF1, XKR4, XPR1, XXYLT1, XYLT1, ZBTB20, ZBTB46, ZBTB7C, ZC3HAV1, ZC4H2, ZDHHC14, ZEB1, ZFHX3, ZFHX4, ZFYVE28, ZG16B, ZHX2, ZMIZ1, ZMYND8, ZNF117, ZNF19, ZNF208, ZNF385B, ZNF385D, ZNF407, ZNF438, ZNF462, ZNF519, ZNF521, ZNF532, ZNF608, ZNF695, ZNF704, ZNF804A, ZNRF3, ZRANB3, ZSCAN31, ZSCAN5A

Column: 13073_2026_1643_MOESM1_ESM.xlsx-Table_S5-Unnamed_1
Genes (1166): A2ML1, AARD, AARS1, ABCA1, ABCA5, ABCG1, ABHD3, ABI1, ABL2, ABTB2, ACOT9, ACSL1, ACSL3, ACTB, ACTG1, ACTN1, ACTN4, ACTR3, ACVR1, ACVR2A, ADAM12, ADAM9, ADAMTS1, ADAMTS20, ADAMTS9, ADCY8, ADGRE2, ADM, AEBP2, AFDN, AGAP1, AGFG1, AGPAT5, AHNAK, AHNAK2, AHR, AHSA1, AK4, AKAP12, AKT3, ALCAM, ALDH1A3, ALDH1L2, AMD1, AMPD3, ANGPTL4, ANK2, ANKH, ANKRD10, ANKRD12, ANKRD28, ANKRD33B, ANKRD36C, ANKRD37, ANLN, ANO6, ANXA1, ANXA2, ANXA3, AOPEP, AP1S3, AP3S1, APP, ARFGEF3, ARHGAP10, ARHGAP21, ARHGAP28, ARHGAP29, ARHGAP30, ARHGAP42, ARHGAP44, ARHGEF10, ARHGEF12, ARHGEF28, ARHGEF3, ARHGEF38, ARL13B, ARL4A, ARL4C, ARL8B, ARLN, ARRDC3, ASAP1, ASAP2, ATF3, ATG9B, ATOSA, ATP1A1, ATP1B1, ATP2C2, ATP5F1E, ATP6V1B2, ATP6V1C1, ATP6V1H, ATP8B1, ATXN1, AZIN1, B2M, B4GALNT3, B4GALT5, BACE2, BACH1, BACH2, BAG3, BAMBI, BARD1, BARX2, BASP1, BCAR3, BCL6, BHLHE40, BHLHE41, BLVRB, BMAL2, BMP2K, BMP6, BMP7, BMPR1B, BNIP3, BNIP3L, BRIX1, BTG1, C10orf90, C1GALT1, C1orf198, C1orf21, C3orf52, C5orf46, CA12, CA2, CA8, CA9, CABLES1, CACNA1C, CACNG4, CACYBP, CADM1, CALD1, CALR, CAMK1D, CAMK2D, CAMTA1, CAPN2, CARS1, CAST, CAV1, CAV2, CBLB, CCBE1, CCDC28A, CCDC59, CCDC6, CCL28, CCN1, CCN2, CCNG2, CCNY, CD109, CD163L1, CD24, CD44, CD47, CD55, CD83, CDC42EP3, CDCP1, CDH1, CDK14, CDK19, CDON, CEBPB, CEBPD, CELF2, CEMIP2, CERS6, CFAP161, CGN, CHI3L1, CHKA, CHMP2B, CHORDC1, CHPT1, CHRM3, CHST11, CHST15, CHSY1, CITED2, CITED4, CLCN5, CLDN1, CLDN4, CLIC4, CLIP1, CLIP4, CLK1, CLMN, CLSTN2, CMIP, CMYA5, CNKSR3, CNN3, CNNM2, CNTN4, COBL, COL23A1, COL25A1, COL6A1, COL6A2, CORO1C, COTL1, COXFA4, CPA4, CPEB2, CPEB3, CPEB4, CPNE4, CRABP1, CREB5, CREBRF, CREG1, CRIM1, CRY1, CRYAB, CRYBG3, CSF2RA, CSGALNACT1, CSRP1, CSRP2, CSTB, CTBP2, CTNNB1, CTR9, CTSV, CXADR, CXCL2, CXCL8, CXCR4, CYLD, CYP51A1, CYTH3, DAAM1, DAB2IP, DAPK1, DAPK2, DAPK3, DAPP1, DBF4, DBI, DCDC2, DCLK1, DCLK2, DDIT3, DDIT4, DDR2, DENND4A, DENND5B, DEPP1, DGKD, DGKI, DHDH, DHRS3, DHRSX, DIAPH3, DIP2B, DLC1, DLG1, DLGAP2, DMKN, DNAH11, DNAH5, DNAJA1, DNAJA4, DNAJB1, DNAJB11, DNAJB4, DNAJB6, DNAJC3, DNER, DOCK5, DOCK7, DOK5, DPYD, DPYSL2, DPYSL3, DRAM1, DSC2, DSC3, DSCAM, DSG2, DSG3, DSP, DST, DTNA, DUSP1, DUSP10, DUSP16, DUSP4, DYRK3, ECE1, EDN1, EEF1A1, EEPD1, EFHD1, EFNA1, EFNA5, EFNB2, EGFR, EGLN1, EGLN3, EIF1, EIF2AK3, EIF4A3, EIF4EBP1, ELF1, ELF3, ELL2, ELOVL5, ELOVL7, EMP1, ENC1, ENO1, ENO2, ENTREP2, ENY2, EPAS1, EPB41L2, EPB41L3, EPB41L4B, EPS8, ERBIN, ERO1A, ERRFI1, ESYT2, ETS1, ETS2, EXPH5, EZR, F3, FAM107B, FAM110B, FAM13A, FAM162A, FAM219A, FAM3C, FAM78B, FANK1, FARP1, FAS, FAT1, FAU, FBN2, FBXL14, FBXL2, FBXO32, FBXO33, FDFT1, FEM1C, FERMT2, FGD6, FGF13, FGFR1, FHIP1A, FHL2, FIGN, FKBP4, FLNA, FLNB, FLVCR2, FMNL2, FMR1, FN1, FNBP1, FNBP1L, FNDC1, FNDC3A, FNDC3B, FNIP1, FNIP2, FOSL2, FOXO1, FRAS1, FRMD5, FRYL, FTH1, FTL, FUT3, FXR1, FYB1, FYN, FZD8, GAB1, GABBR2, GABRE, GADD45A, GADD45B, GADD45G, GALNT14, GALNT17, GALNT18, GALNT7, GAPDH, GAREM1, GAS2L3, GATA3, GATA6, GBE1, GCNT1, GCNT2, GEM, GFOD1, GFPT1, GHR, GLIS3, GLS, GLUD1, GLUL, GMDS, GNA13, GNAI1, GNAS, GNG12, GOLGA4, GOLGA8A, GPAT3, GPC5, GPCPD1, GPI, GPNMB, GPR157, GPRC5A, GPT2, GRB10, GREB1L, GRHL1, GRIN2A, GRM8, GSN, GULP1, H1-0, H1-2, H2AC6, H3-3B, HBP1, HDAC9, HEG1, HERC1, HERC3, HERPUD1, HES1, HIF1A, HILPDA, HIVEP2, HK2, HMGCR, HMGCS1, HMOX1, HRH1, HSD17B7, HYCC1, IARS1, ICAM1, ID2, ID4, IDI1, IER3, IER5, IFFO2, IFI16, IFIH1, IFNGR1, IFNGR2, IFRD1, IGF1R, IGF2BP2, IGFBP3, IGFBP5, IGSF11, IL15, IL17RB, IL17RE, IL1RAP, IL6R, INHBA, INPP4B, INSIG1, INSIG2, IPMK, IQCJ-SCHIP1, IQSEC1, IRF2BP2, IRF6, IRS2, ITGA2, ITGA3, ITGA5, ITGAV, ITGB1, ITGB5, ITGB8, ITPKC, ITPR1, JAG1, JAK1, JARID2, JMJD1C, JPH2, JUN, JUNB, JUND, KAT6B, KCND2, KCNK1, KCNMA1, KCNQ3, KCNQ5, KCTD16, KCTD8, KCTD9, KDM3A, KDM5B, KDM6A, KDM7A, KHDRBS3, KIAA0513, KIF13A, KIF26B, KLF5, KLF6, KLHL24, KLHL29, KLK10, KLK5, KLK6, KMT2C, KMT2E, KRAS, KRT10, KRT15, KRT17, KRT18, KRT19, KRT23, KRT5, KRT7, KRT8, KRT80, KRT81, L3MBTL4, LAMA1, LAMC1, LAMP2, LARGE1, LATS2, LBH, LCN2, LCORL, LDHA, LDLR, LDLRAD3, LEMD1, LEPR, LGALS3, LGR4, LHFPL6, LIFR, LIMA1, LIMCH1, LIMD1, LIMS1, LINGO2, LIPH, LITAF, LNX1, LONRF1, LOXL2, LPCAT1, LPGAT1, LPIN1, LPIN2, LPP, LRATD2, LRIG1, LRMDA, LRP2, LRRC1, LRRFIP1, LRRFIP2, LSS, LURAP1L, LYN, LYPD6B, LYST, MACC1, MACF1, MAF, MAGI1, MAGI2, MAL2, MALT1, MAML2, MANBA, MAP1B, MAP2, MAP3K1, MAP3K13, MAP3K8, MAP3K9, MAPK4, MAPRE2, MAST4, MB21D2, MBNL2, MBOAT1, MBOAT2, MBP, MCL1, MCTP1, MCU, MDM2, MEAF6, MED13L, MEF2A, MEIS1, MET, METTL17, MGAM, MGAM2, MGAT5, MGLL, MGP, MICAL3, MIF, MIMS1, MINDY2, MITF, MLF1, MLLT3, MOB4, MOCOS, MPP7, MRPS6, MRTFA, MSMO1, MSN, MUC1, MUC16, MXD1, MXI1, MYH14, MYH9, MYO10, MYO1B, MYO1E, MYO5A, MYO5B, MYO6, MYOF, MYOM1, NABP1, NACA, NALF1, NAMPT, NAV2, NCALD, NCAM1, NCKAP5, NCOA7, NCOR2, NDRG1, NDRG4, NEBL, NEDD4, NEDD4L, NEDD9, NEGR1, NEK7, NELL1, NET1, NEXMIF, NFAT5, NFATC2, NFIL3, NFKB1, NFKBIA, NFKBIZ, NFYA, NHSL1, NIBAN1, NIBAN2, NOAZFP, NOCT, NOS3, NPAS2, NPAS3, NPEPPS, NPR3, NR1D2, NR3C1, NRG1, NRIP1, NRP1, NT5DC3, NTN4, NUPR1, OAT, OCLN, OGFRL1, OPHN1, OPTN, OSBPL10, OSBPL3, OSBPL6, OSBPL9, OXCT1, P3H2, P4HA1, P4HA3, PAG1, PALLD, PALMD, PAM, PAWR, PCSK5, PCSK6, PDE10A, PDE1C, PDGFC, PDIA3, PDIA4, PDIA5, PDIA6, PDK1, PDK3, PDK4, PDLIM3, PDLIM5, PDP1, PDS5B, PDXK, PDZRN3, PEG3, PELI1, PER1, PER2, PERP, PFKFB3, PFKFB4, PFKP, PGAP1, PGBD5, PGF, PGK1, PGM1, PGM2L1, PGM3, PHACTR1, PHLDA1, PHLDB2, PHLPP1, PIAS2, PICALM, PID1, PIK3CB, PIM1, PJA2, PKP2, PLA2G4C, PLAUR, PLCG2, PLCL1, PLD1, PLEKHA2, PLEKHF2, PLEKHG1, PLEKHH2, PLIN2, PLK2, PLOD2, PLS3, PLSCR1, PLXNA2, PMAIP1, PMP22, PNPLA8, PNRC1, POFUT4, POLR1F, POLR2A, PPARGC1A, PPFIA4, PPFIBP1, PPFIBP2, PPL, PPM1H, PPP1CB, PPP1R14C, PPP1R15A, PPP1R2, PPP1R3B, PPP2R2A, PPP2R2C, PPTC7, PRAG1, PRELID2, PREP, PRICKLE1, PRKAA2, PRKAG2, PRKAR2B, PRKCA, PRKCH, PRLR, PROS1, PRR16, PRRG4, PRUNE2, PSAT1, PSME4, PSTPIP2, PTMA, PTPN12, PTPN13, PTPN14, PTPRJ, PTPRM, PTPRR, PTTG1IP, PXDC1, PXDN, PXK, PYGB, QKI, RAB11A, RAB11FIP1, RAB1A, RAB3IP, RAB8B, RAD21, RAD51B, RAI14, RALGAPA2, RALGPS2, RAP1B, RAP1GAP2, RAP2B, RAPGEF1, RAPGEF2, RAPGEF5, RARRES1, RASA1, RASA2, RASAL2, RASEF, RASGEF1B, RASGEF1C, RASSF3, RASSF8, RBMS2, RBMS3, RBPJ, RBPMS, RCL1, RDX, REL, REPS1, REV3L, RGS2, RGS6, RGS7, RHOQ, RHPN2, RIOK3, RIPK2, RLF, RND3, RNF144B, RNF145, RNF150, RNF152, RNF19A, RNF220, RNF24, RNMT, ROR1, ROR2, RRAGD, RRAS2, RTKN2, RUNX1, RUSC2, RYBP, RYR2, S100A10, S100A11, S100A6, SACK1B, SAMD4A, SAMD5, SASH1, SAT1, SCARB1, SCD, SCEL, SDC2, SDCBP, SDK1, SEC24D, SEC61G, SEL1L, SEL1L3, SEM1, SEMA3D, SEMA6A, SEPTIN11, SERAC1, SERGEF, SERINC5, SERPINB5, SERPINE2, SERPINH1, SESN2, SESTD1, SETBP1, SFMBT2, SGIP1, SGK1, SGMS2, SH3BP4, SH3GL1, SH3GL2, SH3GL3, SH3KBP1, SH3PXD2A, SH3PXD2B, SH3RF1, SH3RF2, SH3RF3, SHB, SHROOM3, SIK3, SIPA1L1, SIPA1L2, SLC11A2, SLC12A2, SLC17A5, SLC19A2, SLC20A1, SLC20A2, SLC22A23, SLC24A3, SLC25A25, SLC25A33, SLC25A37, SLC27A6, SLC28A1, SLC2A1, SLC2A13, SLC2A14, SLC2A3, SLC35F3, SLC38A1, SLC38A2, SLC39A14, SLC44A2, SLC5A3, SLC6A14, SLC6A6, SLC6A8, SLC7A1, SLC7A11, SLC7A5, SLC9A2, SLC9C1, SLCO3A1, SLCO4A1, SMAD3, SMAD7, SMOC2, SMS, SMTN, SMURF1, SMURF2, SNAPC1, SNIP1, SNTG2, SNX24, SNX25, SNX3, SNX30, SNX9, SOD2, SORBS1, SORBS2, SORT1, SOX4, SOX6, SOX9, SP4, SPAG9, SPATA13, SPATS2L, SPIRE1, SPNS2, SPOCK1, SPON1, SPPL3, SPTBN1, SQLE, SQOR, SQSTM1, SREBF2, SRGAP1, SRP14, SSBP2, ST3GAL1, ST3GAL6, ST6GAL1, ST6GALNAC3, ST6GALNAC5, ST8SIA6, STAC, STAT3, STC1, STC2, STIP1, STK10, STK17A, STK3, STK38L, STUM, STXBP6, SUB1, SULF2, SVIL, SYBU, SYNE2, SYNJ2, SYT14, SYTL2, TAB3, TACC1, TACSTD2, TAF7, TANC2, TAOK3, TARS1, TBC1D12, TBC1D8, TBC1D9, TBL1XR1, TBX3, TCEAL9, TCIM, TCP1, TDRP, TEAD1, TEC, TENT5A, TERF2IP, TES, TFRC, TGFB2, TGFBI, TGFBR1, THBS1, THSD4, THSD7A, TIAM1, TIMP2, TIMP3, TIPARP, TJP1, TLE1, TLE4, TLR1, TLR2, TM4SF1, TMC7, TMEFF1, TMEM123, TMEM178B, TMEM263, TMEM38B, TMEM41B, TMEM45A, TMEM51, TMEM64, TMSB10, TMSB4X, TMTC2, TNFAIP3, TNFAIP8, TNFRSF10D, TNFRSF11A, TNIP1, TP53BP2, TPD52, TPM1, TPM4, TPT1, TRIB1, TRIM2, TRIM9, TRIO, TRPM6, TSC22D2, TSHZ2, TSPAN13, TSPAN2, TSPAN5, TUBB6, TUFT1, TXNDC16, TXNRD1, UAP1, UBA2, UBASH3B, UBB, UBC, UBE2B, UBE2E2, UBE2H, UBL3, UGCG, UQCC6, UQCRB, USP25, USP43, USP53, USP54, USP6NL, USPL1, UST, VAPA, VAV3, VCL, VEGFA, VIM, VMP1, VPS37B, WAC, WBP11, WDFY2, WDR45B, WEE1, WNT5B, WSB1, WWC2, WWTR1, XDH, XYLT1, YARS1, YPEL2, YWHAH, ZFAND2A, ZFAND5, ZFAT, ZFP36L1, ZMIZ1, ZNF292, ZNF532, ZNF644, ZNF654, ZNF83, ZNRF2, ZSWIM4

Column: 13073_2026_1643_MOESM1_ESM.xlsx-Table_S5-Unnamed_2
Genes (663): A2M, AAK1, ABAT, ABCA1, ABCC3, ABCC4, ABHD3, ABHD5, ABI1, ABLIM2, ABTB2, ACO1, ACTN4, ACVR1, ADAM9, ADAMTS17, ADAMTSL1, ADARB1, ADD3, ADGRL2, ADGRL3, ADTRP, AEBP2, AFF1, AGAP1, AHNAK, AHR, AKT3, ALCAM, ALDH1A2, ALDH1L2, ALOX5, ALPK1, ANK2, ANKH, ANKRD33B, ANKRD6, ANO9, ANXA2, AOPEP, APBB1IP, APOLD1, ARAP2, ARFGEF3, ARHGAP26, ARHGAP30, ARHGAP31, ARHGAP42, ARHGEF28, ARHGEF3, ARHGEF38, ARHGEF4, ASAP1, ASS1, ATP10B, ATP2B4, ATP9A, ATXN1, AZIN2, B2M, BACE2, BACH1, BACH2, BICD1, BICDL1, BIRC3, BMAL2, BRIP1, BTBD9, C12orf75, C3, C3orf52, C5AR1, C5orf46, CACNA1C, CACNA2D3, CADPS2, CALD1, CAMK2D, CARMIL1, CARS1, CASK, CAST, CBLB, CCND3, CD109, CD44, CD47, CD55, CDC14B, CDC42EP3, CDCP1, CDH11, CDH13, CDH3, CDKAL1, CDRT4, CEMIP, CEP128, CEP135, CFAP161, CFB, CGAS, CHST15, CHSY3, CIITA, CLDN1, CLDN4, CLIC2, CLIC4, CLIP1, CLIP4, CLSTN2, CLU, CMPK2, CMYA5, CNOT6L, CNTN4, COL22A1, COL4A3, COL6A1, COL6A2, CPA4, CPEB4, CPNE4, CRACD, CREB5, CREG1, CREM, CSGALNACT1, CTNND2, CTSC, CYP27C1, DAAM1, DAPK1, DAPK3, DAPP1, DCBLD1, DCLK1, DDAH1, DDR2, DDX60, DDX60L, DENND2B, DENND4A, DENND5B, DHRS7B, DISC1, DMGDH, DMKN, DNAJC6, DNM3, DOCK4, DOCK8, DPYD, DSC2, DSE, DST, DUSP10, DUSP16, DYSF, EAF2, EDN1, EFNA5, EFNB2, EGFR, EIF2AK2, ELF1, EPB41L2, EPB41L4A, EPS8, EPSTI1, ERC2, ESR1, ETS1, EVA1C, EXT1, EYS, EZR, F3, FAAH2, FADS2, FAM107B, FAM110B, FAM114A1, FAM117A, FAM219A, FANK1, FAS, FBXL2, FBXW10B, FGD4, FGD6, FGF13, FHIP1A, FKBP5, FLNA, FMN1, FMO4, FNDC3B, FNIP1, FNIP2, FOSL2, FOXO3, FRK, FRMD4A, FRMD5, FTH1, FTL, FYN, GABRE, GADD45A, GBP1, GBP2, GCNT1, GEM, GFPT1, GFPT2, GLIPR2, GLIS3, GNG12, GOLGA4, GPAT3, GPC6, GPR132, GPR176, GRIK1, GRIK2, GRIN2A, GRIP1, GSAP, GSN, GULP1, HDAC9, HEG1, HERC5, HERC6, HERPUD1, HIPK2, HIVEP1, HIVEP3, HNF4G, HRH1, HS3ST3A1, HS6ST3, HSD17B14, ICAM1, IER2, IER3, IFI16, IFI44, IFI44L, IFI6, IFIH1, IFIT1, IFIT3, IFNAR2, IL15, IL18, IL1RAP, IL6R, IL7, INHBA, INPP4B, IQCJ-SCHIP1, IRAK2, IRAK3, IRF1, IRF6, ISG15, ITGA3, ITGAV, ITGB8, ITGBL1, ITPR1, JAK1, JAK2, JUN, KCNB2, KCND2, KCNH8, KCNK1, KCNQ3, KCNT2, KCTD8, KHDRBS3, KIAA1217, KITLG, KLF7, KLHL5, KLK10, KRT17, KRT6A, KRT6B, LAMA3, LAMB3, LAMC2, LARGE1, LARP1B, LEPR, LGMN, LIFR, LIMS1, LIN52, LINGO2, LITAF, LMCD1, LPP, LRIG1, LRP11, LRP1B, LRRC1, LRRC28, LRRC49, LRRC4C, LSAMP, LTBP1, LTF, LURAP1L, LUZP1, LYN, LYPD6B, MACF1, MAML2, MAN1A1, MAP1B, MAP3K13, MAP3K8, MAST4, MATN2, MB21D2, MC5R, MCPH1, MCUB, ME1, MED13L, MERTK, MGAM2, MICAL2, MITF, MOB3B, MOXD1, MSN, MSRB3, MUC16, MUC4, MX1, MXD1, MYH14, MYH9, MYLK, MYO16, MYO1E, MYO5B, MYO6, MYOM1, NABP1, NAMPT, NAV1, NCAM2, NCEH1, NCOA7, NDRG4, NEBL, NECAB1, NEDD4L, NFASC, NFKB1, NFKBIA, NFKBIZ, NHSL2, NIBAN1, NIBAN2, NLRC5, NNMT, NOCT, NOL4, NOVA1, NR3C1, NRG1, NRG3, NTN1, NUP210L, NUPR1, OAS1, OAS3, OPTN, OSMR, OXCT1, PAK3, PALLD, PALMD, PAPPA, PAPSS2, PARD3B, PARP12, PARP14, PARP9, PAWR, PBX3, PCGF5, PCLO, PDE7B, PDE8A, PDGFC, PDIA5, PDLIM5, PDP1, PDXK, PDZRN3, PER1, PER3, PGBD5, PHLDA1, PHLDB2, PIEZO2, PIK3CB, PIK3R3, PIWIL4, PLA2G4C, PLAT, PLAUR, PLCG2, PLCL2, PLD1, PLEKHA4, PLEKHA7, PLEKHG1, PLIN2, PLPP3, PLS3, PLSCR1, PLSCR2, PLXNA2, PMEPA1, PNPLA8, PNPT1, POLR2A, PPCDC, PPFIBP1, PPFIBP2, PPM1H, PPM1K, PPM1L, PPP1CB, PPP1R14C, PPP1R15A, PPP1R9A, PPP4R4, PRKCE, PRKCH, PRKG1, PRSS23, PRUNE2, PSAT1, PSD3, PSME4, PTPN12, PTPRB, PTPRE, PTPRJ, PTPRM, PUS10, PYGL, RAB11A, RAB1A, RAB27B, RAB31, RAB3IP, RAB8B, RABGAP1L, RABGEF1, RAI14, RALGPS1, RALYL, RANBP17, RAP1B, RAPGEF2, RARB, RARRES1, RASGEF1B, RBPMS, RCAN2, RDX, RELB, RFC3, RFTN1, RGS20, RGS7, RHOQ, RIGI, RIOK3, RIPK2, RND3, RNF145, RNF19A, RNF19B, RNF24, RNLS, RNMT, ROBO1, ROBO2, ROR2, RSAD2, RTKN2, RUNX1, RYR2, SAMD12, SAMD4A, SAMD9, SAMD9L, SAMHD1, SAT1, SCARA3, SCD5, SCLT1, SDC4, SDCBP, SDK1, SDK2, SEC24D, SEL1L3, SEMA3D, SEMA6A, SEPTIN9, SERPINB7, SERPINE2, SERTAD2, SFMBT1, SGK1, SGMS2, SGPP2, SH3KBP1, SH3PXD2A, SIK2, SIPA1L1, SKIL, SLC17A5, SLC1A4, SLC20A1, SLC28A3, SLC38A1, SLC38A2, SLC39A11, SLC39A14, SLC41A2, SLC7A1, SLC7A11, SLC8A1, SLC9A2, SLC9A7, SLC9C1, SLCO3A1, SLCO5A1, SLFN5, SMAD3, SMARCA2, SMIM14, SNX10, SNX24, SNX29, SOD2, SORBS1, SOX4, SOX5, SP100, SP110, SPAG1, SPAG9, SPATS2L, SQLE, SQSTM1, SRGAP1, SRGAP2, SSPN, ST6GALNAC5, STAT1, STK38L, STPG4, STXBP1, STXBP6, SULF1, SULF2, SUSD4, SUSD6, SVIL, SYNE2, SYNM, SYNPO2, SYT1, SYT14, SYTL2, TAF7, TAGLN, TANK, TBC1D1, TBC1D9, TBL1XR1, TCIM, TENM4, TGFB2, THRB, TLR1, TMEM178B, TMEM182, TMEM200A, TMEM41B, TMEM45A, TMTC2, TNC, TNFAIP2, TNFAIP3, TNFAIP8, TNFRSF10B, TNFRSF19, TNFSF10, TNFSF13B, TNIP1, TPM1, TPM4, TPST1, TRABD2B, TRAF3, TRANK1, TRIM22, TRIO, TRPM8, TSPAN5, TTC33, TTC39B, TUBB6, TXNRD1, UMAD1, UNC5B, UPP1, UXS1, VCAM1, VCL, VEGFC, VMP1, VSNL1, WARS1, WBP2NL, WHRN, WIPI1, WWOX, XAF1, XDH, ZBTB38, ZBTB46, ZC3HAV1, ZCCHC7, ZDHHC14, ZEB1, ZFHX3, ZFP36L2, ZFPM2, ZHX2, ZNF385B, ZNF385D, ZNF83, ZSCAN31, ZSWIM4
